Source: Rummagene, which extracts columns of genes from supplementary tables. Genes are given as human symbols even where the study used another organism, and not in the table's order.

Genes (165): ABCA3 ABCD3 ACADSB ADGRB2 ADIRF AGR2 AIG1 ALCAM ANXA9 AR ASAH1 AZGP1 BBC3 BCL2 BHLHE40 BMPR1B BTF3 BTG2 C1orf21 C4A C4B CACNA2D2 CCND1 CCNG2 CELSR2 CHAD CREBBP CRIM1 CRIP2 CROT CSNK1A1 CYB5R1 CYBRD1 DACH1 DBNDD2 DCTD DHX34 DLG3 DNAL1 DPP6 DUSP4 ECM1 EEF1A2 ELP2 EMP2 ESR1 EVL FBP1 FCGRT FGD3 FLNB FOXA1 FUT8 GATA3 GJA1 GLUD1 GLUL GSTM3 GSTZ1 H2AZ2 H2BC5 HDGFL3 HMGCL HNRNPA1 HSD17B4 HSPA1A HSPB1 IGFBP4 IL6ST IMPACT IRS1 IRX5 ISOC1 ITGB5 ITGBL1 JADE2 KCTD3 KIAA0232 KIAA1143 KIF12 KRT18 LAMP5 LAT LDLRAD4 LRBA LRIG1 LRP2 LRRC17 MIDEAS MIPEP MORF4L2 MPP7 MUC1 MYB MYLIP MYO6 MYOF NAT1 NAV1 NEIL1 NHERF1 NHSL3 NPY1R NSF NTN4 PDCD4 PIGT PINK1 PLAAT3 PLAAT4 PLAT PPP2CA PPP2R5A PRKAR1A PRKAR2B PTP4A2 PTPRT PURA QDPR RAB31 RARA RASA1 REEP6 RGS5 RNASE4 RNF123 RPLP1 SCUBE2 SDC4 SEC14L2 SEC24C SEMA3C SH3BGRL SHROOM3 SIAH2 SLC39A6 SNX1 SPARCL1 SREBF1 SSBP2 ST6GALNAC2 STARD10 STK39 SULF2 SUSD3 SYTL4 TAF1C TCEAL1 TFF1 TFF3 TGFB3 THBS4 TJP3 TPBG TRAF5 TRAK1 TSPAN13 TSPAN15 UGCG VAV3 WFDC2 WWP1 XBP1 XPA ZNF552
Column: 1471-2164-6-37-S4.xls-Abba_et_al_2004-Additional_file_4_Cross-platform_comparison_of_the_up-modulated_transcripts_in_ER_breast_carcinomas
Caption: One hundred and eighty-three genes were identified by more than one method (Figure 4; **additional data file 4**)  Additional File 4Cross-platform comparison of the up-modulated transcripts in ERα (+) breast carcinomas  Click here for file

Genes (34): ABCA3 ADGRB2 AGR2 ALCAM C1orf21 C4A CRIP2 DACH1 DNAL1 DUSP4 ESR1 FBP1 FGD3 FOXA1 GATA3 GJA1 HDGFL3 ITGBL1 KCTD3 KIAA1143 MYB MYLIP MYOF NAT1 NAV1 NTN4 QDPR REEP6 SCUBE2 SEC14L2 TCEAL1 TRAK1 VAV3 ZNF552
Column: 1471-2164-6-37.nxml--Gene_name
Caption: (C-MYB) , X-box-binding protein 1 (XBP1), hydroxysteroid 17-β dehydrogenase 4 (HSD17B4), BTG family member **2**  Transcripts identified as over-expressed in ERα (+) breast cancers commonly detected by cross-platforms comparison (SAGE and oligonucleotide microarrays)SULF2THBS4AZGP1BBC3*NET7*NET6TRAF5BTG2RNF123*CHAD*CSNK1A1EVLHIST1H2BDSUSD3PLAT*RARRES3*SH3BGRL*TPBG*UGCGCELSR2*CRIM1FLJ90798*KIF12LRIG1LRP2*PHF15*HSMNP1LOC123169PINK1*PRKAR2BTJP3*CCND1CYBRD1KRT18PURASREBF1*CYB5R1DLG3*EEF1A2GSTZ1LOC159090MGC11242*MGC18216*NEIL1XBP1*IRX5RAB31SSBP2TGFB3BMPR1BFLJ21174FLJ22386HSPB1*IGFBP4*MGC15737*SPARCL1STARD10*

Genes (30): AZGP1 BMPR1B BTG2 CCND1 CRIM1 CSNK1A1 CYB5R1 CYBRD1 DBNDD2 EEF1A2 EVL GSTZ1 H2BC5 IRX5 KIF12 KRT18 LRIG1 NEIL1 PRKAR2B PURA RAB31 SPARCL1 SSBP2 STARD10 SULF2 SUSD3 TGFB3 THBS4 TRAF5 UGCG
Column: 1471-2164-6-37.nxml--Gene_name_1

Genes (139): ACO1 ACSL3 ADORA2A ALDH3A2 ANKRD27 ANXA9 AOPEP AR ARMCX3 ASNS ATG10 ATP6V1B1 B4GALT7 BAZ1A BBC3 BBS1 BID CA2 CACNA2D2 CARD10 CD93 CDC37L1 CELSR2 CHAD CHERP CIC CLCN6 CLYBL COL5A1 COPE CROT CUX1 DHX34 DLG3 ECM1 ELP3 EMC9 EMILIN1 EP300 FBLN2 FBXW11 FCGRT FGFR1 FMNL1 FOS GGCX GLUL GNPAT GSE1 HIF1AN HOXC10 HSD17B4 HSPB1 IGFBP4 IKBKB ISOC1 JADE2 JUNB KLF2 LAMP5 LAT LDLR LGALS3BP LHFPL6 LRFN4 LRP2 LRPPRC MAP7 MARCHF7 MAX MBD6 MBOAT7 MDK MECR METTL9 MIER1 MIPEP MRPL57 MUC1 MYOM2 NDN NOTCH2 NR4A1 NUCB2 OLFML3 P3H2 PARVA PDE2A PINK1 PLA1A PLAAT4 PLAT PNMT POMP PPP3CA PSENEN RAB27B RARA RIPK3 RNASE4 RNF112 RNF123 RPL3 RPL35A RPLP1 RPS6KA2 SAP130 SDHAF3 SFPQ SH3BGR SH3GLB2 SLC25A1 SLC44A4 SLIT3 SNRPA SREBF1 SRPRA SSPN STARD10 STEAP1 SYTL4 TFF1 TJP3 TP53BP1 TPBG TPT1 TRIM38 TRIOBP TSPAN15 TUBGCP2 USE1 USP47 WDTC1 WWP1 XBP1 ZBTB26 ZFYVE16 ZNF83 ZSCAN21
Column: 1471-2164-6-37-S3.xls-Abba_et_al_2004-Additional_file_3_High-affinity_EREs_identified_in_ER_up-modulated_genes
Caption: We identified 220 EREs distributed on 163 out of the 473 genes (35%) (see **additional data file 3**)  Additional File 3High-affinity EREs identified in ERα (+) up-modulated genes  Click here for file

Genes (418): ABCA3 ACO1 ACSL3 ACTR2 ADGRB2 ADORA2A AEBP2 AFF3 AGR2 ALCAM ALDH3A2 AMFR ANAPC7 ANKRD27 ANXA9 AOPEP APC APEH AR ARHGAP35 ARMC10 ARMCX3 ARSD ASH2L ASNS ATF2 ATG10 ATP2B1 ATP6V1B1 ATP6V1C2 ATP7B ATP8A1 AZGP1 B4GALT7 BASP1 BAZ1A BBC3 BBS1 BCAM BID BMPR1B BORCS7 BTBD9 BTG2 C1orf21 C4A CA11 CA2 CACNA2D2 CALU CARD10 CARF CBS CCND1 CD2AP CD47 CD93 CDADC1 CDC37L1 CDC42SE2 CDK9 CDKN2D CEACAM6 CELSR2 CEP68 CGGBP1 CHAD CHD3 CHERP CHMP4A CHST11 CIC CILP CKS2 CLCN6 CLYBL CNOT6L COL5A1 COMMD3 COPE COPS4 CPT1B CREBZF CRIM1 CRIP2 CRNKL1 CROT CRY2 CSNK1A1 CSTF2 CUX1 CXCL14 CYB5R1 CYBRD1 CYCS DACH1 DBNDD2 DCN DCTD DDX21 DHRSX DHX29 DHX34 DICER1 DLG2 DLG3 DNAJB12 DNAL1 DNMT3A DPP6 DST DUSP4 ECM1 EEF1A2 EFCAB14 EIF5 ELP3 EMC9 EMILIN1 ENO2 ENTREP1 ENY2 EP300 ESR1 ETFA EVL FADS3 FAM120AOS FBLN1 FBLN2 FBP1 FBXW11 FCGRT FES FEZ2 FGD3 FGFR1 FMNL1 FOS FOXA1 FRMD4A FYCO1 GATA3 GFM2 GGCX GINM1 GIPC2 GJA1 GLUL GNG2 GNPAT GPR108 GPT2 GSE1 GSPT1 GSTZ1 GTF2A1 GTF2F1 H2BC5 HCCS HDGFL3 HIF1AN HMCN1 HNRNPD HOXC10 HOXC13 HPS3 HSD17B4 HSPB1 IDH2 IGFBP4 IKBKB IL11RA IPO5 IRX5 ISCA1 ISOC1 ITGA3 ITGB1BP1 ITGBL1 ITM2A ITSN2 JADE2 JARID2 JUNB JUP KCTD3 KIAA1143 KIF12 KLF2 KRT18 KRT7 LAMP5 LAT LBH LDLR LEPR LGALS3BP LHFPL6 LMBR1 LRFN4 LRIG1 LRP2 LRPPRC MAEA MAGI3 MAP7 MAPT MARCHF7 MARK3 MAX MBD6 MBOAT7 MC1R MDH2 MDK MECR MED12L METTL9 MFAP4 MIER1 MIPEP MLEC MLPH MOB1A MRPL22 MRPL57 MTHFD1L MTR MTUS1 MUC1 MYB MYG1 MYLIP MYOF MYOM2 NAT1 NAV1 NDN NEIL1 NEK11 NFIA NFKBIZ NIPAL3 NNMT NOTCH2 NPL NR3C1 NR4A1 NTN4 NUCB2 NUP98 NVL OLFML3 OSBP OSTF1 P2RX4 P3H2 PAFAH1B2 PANK4 PARVA PDE2A PDSS1 PDXK PIGB PINK1 PLA1A PLAAT4 PLAT PLIN2 PMPCA PNMT POMP POT1 PPCDC PPP1CB PPP2CA PPP3CA PRKAR2B PRKCSH PSENEN PSMB8 PSME4 PTGES PURA QDPR RAB27B RAB31 RAPGEF6 RARA RASSF7 RBSN RDH14 REEP6 RGR RGS5 RIMS4 RIPK2 RIPK3 RNASE4 RNF112 RNF123 RNF44 RPL3 RPL35A RPLP1 RPS4X RPS6KA2 RTF1 RXRA SAP130 SCOC SCPEP1 SCRN2 SCUBE2 SDCCAG8 SDHAF3 SEC14L2 SEC16B SEC24A SEC24C SEMA3C SERF1A SERINC2 SERPINB1 SFPQ SFRP2 SGSH SH3BGRL SH3BGRL2 SH3GLB2 SLC15A4 SLC1A4 SLC24A5 SLC25A1 SLC26A4 SLC44A1 SLC44A4 SLC7A2 SLIT3 SNRPA SPARCL1 SPOUT1 SREBF1 SREK1 SRP72 SRPRA SRSF7 SSBP2 SSPN ST3GAL4 ST6GALNAC2 ST7 STAG2 STARD10 STEAP1 SULF2 SUSD3 SVIL SYCP2 SYTL4 TAF1C TAF9 TBL1XR1 TCEAL1 TFF1 TGFB3 THBS4 THOC2 TIMM8B TIPARP TJP3 TMEM205 TP53BP1 TPBG TPT1 TRAF5 TRAK1 TRIM38 TRIOBP TSPAN13 TSPAN15 TSPAN7 TTC39A TUBGCP2 UBE2K UBE3B UGCG UNC50 URB1 USE1 USP47 USP53 VAV3 VCPKMT VEGFC VTI1B WDFY3 WDTC1 WTAP WWP1 XBP1 XPA YAE1 YWHAH ZBTB26 ZFYVE16 ZNF12 ZNF14 ZNF189 ZNF207 ZNF254 ZNF263 ZNF526 ZNF552 ZNF83 ZSCAN21 ZSWIM6
Column: 1471-2164-6-37-S1.xls-Abba_et_al_2004-Unnamed_31
Caption: 2; p < 0.05 between ERα (+) and ERα (-) primary breast carcinomas (see **additional data file 1**)  Additional File 1Differentially expressed genes between ERα (+) vs. ER α (-) breast carcinomas (Fold change ≥2; p < 0.05)  Click here for file

Paper: PMC555753
